Paper: PMC8004372
Source: Rummagene, which extracts columns of genes from supplementary tables. Genes are given as human symbols even where the study used another organism, and not in the table's order.

Column: BMRI2021-8810074.nxml--Genes
Caption: Youden indices for all the represented upregulated and downregulated DEGs have been listed in **Table 2**  Statistical analysis based on the ΔCT values of the control vs. the patient group of DEGsSPP1TTKMELKFOXM1LYNARRB2COL6A3CCL21
Genes (8): ARRB2, CCL21, COL6A3, FOXM1, LYN, MELK, SPP1, TTK
